Paper: PMC2844653
Gene lists read by software from the paper's tables and supplementary files (Rummagene). Names were converted to human gene symbols, whatever the organism studied; row order is not kept.

Column: v1.xml-Table_1-Samples
Genes (6): ATP5PF, F2, F3, F5, F7, F8
